Paper: PMC6996975
Source: Rummagene, which extracts columns of genes from supplementary tables. Genes are given as human symbols even where the study used another organism, and not in the table's order.

Column: TCA-11-216.nxml--Transcription_factor
Caption: that cooperate in the autophagy‐lysosomal pathway. Starvation regulates TFEB activity, which is controlled by MAPK**1**  Transcriptional regulation of autophagy in response to oncogenic stressATF5GATA4HSF1IRF1NAC1NF‐κBNRF2p53p63p73STAT3
Genes (6): GATA4, IRF1, ARHGAP24, HSF1, ATF5, STAT3
